Source: Rummagene, which extracts columns of genes from supplementary tables. Genes are given as human symbols even where the study used another organism, and not in the table's order.

Genes (9): AMH, FOXL2, INS, NR5A1, PAX2, PAX6, POU5F1, SOX9, STRA8
Column: pone.0114932.s009.docx-0-Primary_Antibody
Caption: antibodies, which were diluted in blocking buffer at 4°C overnight (for primary antibodies see **S3 Table**)  Primary Antibodies for Immunofluorescence and Western Blot.Dilutions and catalogue numbers for primary antibodies described in manuscript.(DOCX)  Click here for additional data file

Paper: PMC4309589
